Paper: PMC12642467
Gene lists read by software from the paper's tables and supplementary files (Rummagene). Names were converted to human gene symbols, whatever the organism studied; row order is not kept.

Column: NIHPP2025.11.13.688345V1-supplement-1.pdf-0-Gene
Genes (13): ALDH1B1 ALDH4A1 ALDH9A1 ALDH16A1 TP53 ALDH7A1 FANCA ALDH1L2 ALDH18A1 ADH5 ALDH6A1 ALDH1A3 ALDH2
